Paper: PMC12800855
Gene lists read by software from the paper's tables and supplementary files (Rummagene). Names were converted to human gene symbols, whatever the organism studied; row order is not kept.

Column: main.nxml-Table_2-Gene
Genes (6): FANCD2, FANCI, FANCA, BRIP1, FANCM, FANCG

Column: main.nxml-Table_2-HGNC_ID
Genes (8): BRIP1, BRCA2, FANCD2, FANCI, FANCA, FANCM, RAD51C, FANCG

Column: mmc1.docx-0-HGNC_ID_gene; mmc1.docx-0-Approved_symbol
Genes (22): PALB2, RAD51, RFWD3, BRCA2, FANCC, SLX4, BRCA1, FANCI, FANCE, FANCA, ERCC4, UBE2T, FANCF, FANCM, RAD51C, FANCD2, MAD2L2, FANCG, XRCC2, FANCB, FANCL, BRIP1

Column: mmc1.docx-0-Previous_symbols
Genes (7): FANCC, SLX4, FANCI, FANCL, ERCC4, FANCM, FANCG
